Source: Rummagene, which extracts columns of genes from supplementary tables. Genes are given as human symbols even where the study used another organism, and not in the table's order.

Genes (6): C4A C7 C2 CYRIB CD6 C5
Column: rjab507.nxml--Level
Caption: presents two cases of spinal SBC managed surgically with no recurrence in long-term follow-up. **Table 1**  Summary of 2 new cases and 21 reported cases of bone cyst of lumbar vertebral bodyC4L3L1L2C5C2C7L5T9L4T12

Paper: PMC8634485
